Paper: PMC10977994
Source: Rummagene, which extracts columns of genes from supplementary tables. Genes are given as human symbols even where the study used another organism, and not in the table's order.

Column: jci-134-174545-s056.xlsx-MMP14i_Metascape_UP_Annotation-MyList; jci-134-174545-s056.xlsx-MMP14i_Metascape_UP_Annotation-Gene_Symbol
Genes (326): A2ML1, ABCA1, ABLIM3, ABTB2, ADAMTS10, ADGRF1, AFF1, AHNAK, AHNAK2, AKAP13, ANXA1, AQP3, ARAP2, ARC, ARHGAP30, ARHGEF4, ARL4C, ARRDC4, ASH1L, ATF3, ATOSB, ATP11A, ATP2B4, B3GNT7, BASP1, BEND6, BLTP1, C15orf62, CA6, CACNA1A, CCDC146, CCDC9B, CCNL1, CD55, CDC42BPG, CDHR2, CDK16, CDKN1A, CEACAM1, CEMIP, CFAP44, CGN, CLIC5, COL6A1, COL7A1, COX6B2, CPEB4, CRCT1, CREB3L2, CRYBG2, CSF1, CSRNP1, CST6, CYP1A1, CYP4F12, CYP4F3, DAAM2, DAB2, DCUN1D3, DENND5A, DGKH, DMXL2, DNM3, DOCK5, DOCK8, DSP, DST, DUSP4, DUSP5, ECM1, EFNB2, EGR1, EMP1, EMP3, ENTPD4, EPHA2, EPS8L1, EXPH5, F13A1, F3, FARP1, FAXC, FAXDC2, FBXL18, FGD6, FGF3, FGL2, FKBP1B, FLNC, FNBP4, FOSL1, FOSL2, FOXN1, FRAS1, FURIN, FYN, GABRE, GAL3ST2, GDA, GDPD3, GGH, GLRX, GOLGA8A, GPR63, GPRC5A, GRAMD1B, H2BC21, HCLS1, HDC, HECTD4, HERC1, HEXIM1, HLA-DQB1, HMOX1, HSPA1L, IER3, IFRD1, IGFBP1, IGFBP3, IGFL4, IGSF9B, IL18, INHBB, ITGA5, ITPR3, JMJD7, KCTD12, KDM6B, KLF2, KLF4, KLF6, KLHL21, KLK7, KMT2A, KMT2D, KPRP, KRT16, KRT17, KRT34, KRT6A, KRT80, LAMA3, LAMA5, LAMB2, LAMC2, LAPTM5, LCP1, LDLR, LIF, LMBR1L, LRCH4, LRP1, LTBP4, LY6G6C, LYPD3, LYST, MACF1, MAFB, MAFF, MAFK, MAPK8IP1, MCL1, MGAM2, MIDN, MPRIP, MRC1, MST1, MST1R, MT1B, MUC16, MUC17, MUC22, MUCL3, MXD1, MYADM, MYO15B, MYO18A, MYO7B, MYOM3, NCF2, NCKAP1L, NFAT5, NFKBIZ, NKD1, NKTR, NLRP3, NMNAT2, NR4A2, NRP2, NTNG2, NXPH4, ONECUT3, PACSIN1, PACSIN3, PADI1, PCBP3, PCSK7, PDGFB, PDLIM7, PDZD4, PEAR1, PEG10, PHACTR3, PIM1, PLAGL1, PLAUR, PLBD2, PLCL2, PLEC, PLEKHG1, PLK2, PLK3, PLXNA3, PLXNB3, PLXNC1, PLXND1, PMP22, POFUT2, POTEF, PPL, PRNP, PRR9, PRRX2, PSCA, PSORS1C2, PTCH1, PTPN14, PTPRC, PTPRE, RAB4B, RBP1, RDH8, REL, RGL3, RND1, RNF213, RPTN, S100A2, S100A4, SAMD4A, SCEL, SELENOM, SEMA3B, SEMA3F, SEMA5A, SEMA7A, SGK1, SH3PXD2A, SH3TC2, SKIL, SLC12A4, SLC20A1, SLC25A25, SLC2A12, SLC38A3, SLC7A6, SLC9A3, SOCS3, SPATA31H1, SPI1, SPINK1, SPINK7, SPMIP1, SPRED3, SPRR1B, SPRR3, SRGN, SRRM2, ST3GAL4, STAB1, STARD5, STMN3, SVIL, SYNPO, TBC1D8, TCHH, TEP1, TET3, TFCP2L1, TFF2, TGFA, TGM2, TIMP2, TIPARP, TLR4, TM4SF20, TMC7, TMEFF2, TMEM63A, TMSB4Y, TNF, TNFAIP3, TNS1, TP53INP2, TPPP3, TRIB1, TRIM41, TSC22D3, TSPAN1, TSPOAP1, TULP2, UBN2, UBR4, UCP2, USP35, UTRN, VASH1, WDFY3, WDR27, WFDC3, WNK1, XAF1, XYLT1, YOD1, ZC3H12A, ZEB1, ZEB2, ZFC3H1, ZNF274, ZNF320, ZNF532, ZNF692, ZNF750, ZNF841, ZSWIM6, ZSWIM8

Column: jci-134-174545-s056.xlsx-MMP14i_Metascape_DOWN_Annotatio-MyList; jci-134-174545-s056.xlsx-MMP14i_Metascape_DOWN_Annotatio-Gene_Symbol
Genes (251): ACAA2, ACADS, ACSS1, ACY3, ADAT3, ADRA2A, AIRIM, AKR1C2, ALDH1B1, ALDH3A1, ANKS4B, ANPEP, AP1S1, APEX1, ARPC4, ASCL2, ASF1B, ASGR1, ATP5F1A, AURKA, AURKB, AXDND1, B4GAT1, BCKDHB, BDH2, BPNT1, BST1, BTBD2, C1orf35, C1orf74, C8orf33, CA4, CABLES1, CASP6, CBR1, CCDC12, CCNB1, CCNB2, CD81, CDCA4, CDCA7, CDCA8, CDT1, CDX1, CES1, CFAP20, CHCHD10, CHP2, CIAPIN1, CIRSR, CKAP2, CPSF3, CPT1A, CPVL, CRYL1, CTU1, CYC1, CYP2W1, DACH1, DBNDD1, DDC, DDX18, DHRS11, DHRS4L2, DIAPH3, DLGAP5, DMBT1, DNPH1, DOHH, DSN1, ECH1, ECI1, EIF3K, ELOVL7, ELP6, ENDOG, EPHB3, ESRRA, ETFB, FAH, FBL, FCGRT, FGGY, FOLR1, FOXA2, GALM, GATA6, GEMIN4, GINS1, GLOD4, GSTZ1, H2AZ2, HAAO, HADH, HADHA, HDHD5, HIRIP3, HJURP, HMCES, HMGB1, HMGB2, HMGB3, HMGN5, HNF4G, HNRNPL, HROB, HSD17B8, HSDL2, ID3, IDH2, IDI1, IGSF23, IHH, ILF2, IMMP2L, IMPA2, ITGAL, ITM2C, ITPA, KCNE5, KCNK10, KIAA0586, KIF22, KIF2C, KNOP1, LANCL1, LARP7, LBR, LDHD, LIN9, LRRC2, LY6E, MAGEE1, MAGOH, MAOA, MCM7, MIS18A, MRPL44, MRPL45, MT1F, MT1G, MT2A, MTARC1, MTARC2, MTTP, MYBL2, MYC, MZT2A, MZT2B, NASP, NDRG2, NDUFS6, NEK2, NOP53, NR0B2, NUBPL, NUDT14, NUF2, NUSAP1, NXPE4, OLFM4, ORC1, OTC, PACC1, PBDC1, PCCB, PDRG1, PEBP1, PEX12, PEX5, PEX7, PHGDH, PIMREG, PIN4, PIP5K1B, PLA2G12B, PLEKHJ1, PLK1, PMF1, POC5, POLR2F, POP1, PPFIBP2, PPIH, PPP1R1B, PPP1R35, PRDX5, PRKAR1B, PRTFDC1, PTGR1, PUSL1, PYCR3, RASSF10, RASSF7, RBL1, RBMX2, RDH14, REG1A, RFC3, RHCE, RMI2, RNF145, RNF34, RPP14, RPUSD2, RTF1, RTN4IP1, RUBCNL, RUVBL2, SCCPDH, SCRN2, SDHA, SELENBP1, SEPTIN1, SESN1, SLC19A1, SLU7, SMIM24, SNRNP40, SNRPA, SPC24, SPMIP5, SPRYD7, SRR, STARD13, SYF2, TAF5, TCEA3, TESMIN, TICRR, TIMM50, TIPE1, TK1, TMEM238, TMEM52, TMEM98, TMPO, TPX2, TRAIP, TRAPPC6A, TRMT112, TRMT61A, TTK, TYMS, UGT1A6, VRK1, ZBED8L, ZNF174, ZNF503, ZNF629, ZNF786

Column: jci-134-174545-s056.xlsx-MMP14i-Vehicle-DEGs-Ensembl_ID; jci-134-174545-s056.xlsx-MMP14i-Vehicle-DEGs-Gene_Symbol
Genes (577): A2ML1, ABCA1, ABLIM3, ABTB2, ACAA2, ACADS, ACSS1, ACY3, ADAMTS10, ADAT3, ADGRF1, ADRA2A, AFF1, AHNAK, AHNAK2, AIRIM, AKAP13, AKR1C2, ALDH1B1, ALDH3A1, ANKS4B, ANPEP, ANXA1, AP1S1, APEX1, AQP3, ARAP2, ARC, ARHGAP30, ARHGEF4, ARL4C, ARPC4, ARRDC4, ASCL2, ASF1B, ASGR1, ASH1L, ATF3, ATOSB, ATP11A, ATP2B4, ATP5F1A, AURKA, AURKB, AXDND1, B3GNT7, B4GAT1, BASP1, BCKDHB, BDH2, BEND6, BLTP1, BPNT1, BST1, BTBD2, C15orf62, C1orf35, C1orf74, C8orf33, CA4, CA6, CABLES1, CACNA1A, CASP6, CBR1, CCDC12, CCDC146, CCDC9B, CCNB1, CCNB2, CCNL1, CD55, CD81, CDC42BPG, CDCA4, CDCA7, CDCA8, CDHR2, CDK16, CDKN1A, CDT1, CDX1, CEACAM1, CEMIP, CES1, CFAP20, CFAP44, CGN, CHCHD10, CHP2, CIAPIN1, CIRSR, CKAP2, CLIC5, COL6A1, COL7A1, COX6B2, CPEB4, CPSF3, CPT1A, CPVL, CRCT1, CREB3L2, CRYBG2, CRYL1, CSF1, CSRNP1, CST6, CTU1, CYC1, CYP1A1, CYP2W1, CYP4F12, CYP4F3, DAAM2, DAB2, DACH1, DBNDD1, DCUN1D3, DDC, DDX18, DENND5A, DGKH, DHRS11, DHRS4L2, DIAPH3, DLGAP5, DMBT1, DMXL2, DNM3, DNPH1, DOCK5, DOCK8, DOHH, DSN1, DSP, DST, DUSP4, DUSP5, ECH1, ECI1, ECM1, EFNB2, EGR1, EIF3K, ELOVL7, ELP6, EMP1, EMP3, ENDOG, ENTPD4, EPHA2, EPHB3, EPS8L1, ESRRA, ETFB, EXPH5, F13A1, F3, FAH, FARP1, FAXC, FAXDC2, FBL, FBXL18, FCGRT, FGD6, FGF3, FGGY, FGL2, FKBP1B, FLNC, FNBP4, FOLR1, FOSL1, FOSL2, FOXA2, FOXN1, FRAS1, FURIN, FYN, GABRE, GAL3ST2, GALM, GATA6, GDA, GDPD3, GEMIN4, GGH, GINS1, GLOD4, GLRX, GOLGA8A, GPR63, GPRC5A, GRAMD1B, GSTZ1, H2AZ2, H2BC21, HAAO, HADH, HADHA, HCLS1, HDC, HDHD5, HECTD4, HERC1, HEXIM1, HIRIP3, HJURP, HLA-DQB1, HMCES, HMGB1, HMGB2, HMGB3, HMGN5, HMOX1, HNF4G, HNRNPL, HROB, HSD17B8, HSDL2, HSPA1L, ID3, IDH2, IDI1, IER3, IFRD1, IGFBP1, IGFBP3, IGFL4, IGSF23, IGSF9B, IHH, IL18, ILF2, IMMP2L, IMPA2, INHBB, ITGA5, ITGAL, ITM2C, ITPA, ITPR3, JMJD7, KCNE5, KCNK10, KCTD12, KDM6B, KIAA0586, KIF22, KIF2C, KLF2, KLF4, KLF6, KLHL21, KLK7, KMT2A, KMT2D, KNOP1, KPRP, KRT16, KRT17, KRT34, KRT6A, KRT80, LAMA3, LAMA5, LAMB2, LAMC2, LANCL1, LAPTM5, LARP7, LBR, LCP1, LDHD, LDLR, LIF, LIN9, LMBR1L, LRCH4, LRP1, LRRC2, LTBP4, LY6E, LY6G6C, LYPD3, LYST, MACF1, MAFB, MAFF, MAFK, MAGEE1, MAGOH, MAOA, MAPK8IP1, MCL1, MCM7, MGAM2, MIDN, MIS18A, MPRIP, MRC1, MRPL44, MRPL45, MST1, MST1R, MT1B, MT1F, MT1G, MT2A, MTARC1, MTARC2, MTTP, MUC16, MUC17, MUC22, MUCL3, MXD1, MYADM, MYBL2, MYC, MYO15B, MYO18A, MYO7B, MYOM3, MZT2A, MZT2B, NASP, NCF2, NCKAP1L, NDRG2, NDUFS6, NEK2, NFAT5, NFKBIZ, NKD1, NKTR, NLRP3, NMNAT2, NOP53, NR0B2, NR4A2, NRP2, NTNG2, NUBPL, NUDT14, NUF2, NUSAP1, NXPE4, NXPH4, OLFM4, ONECUT3, ORC1, OTC, PACC1, PACSIN1, PACSIN3, PADI1, PBDC1, PCBP3, PCCB, PCSK7, PDGFB, PDLIM7, PDRG1, PDZD4, PEAR1, PEBP1, PEG10, PEX12, PEX5, PEX7, PHACTR3, PHGDH, PIM1, PIMREG, PIN4, PIP5K1B, PLA2G12B, PLAGL1, PLAUR, PLBD2, PLCL2, PLEC, PLEKHG1, PLEKHJ1, PLK1, PLK2, PLK3, PLXNA3, PLXNB3, PLXNC1, PLXND1, PMF1, PMP22, POC5, POFUT2, POLR2F, POP1, POTEF, PPFIBP2, PPIH, PPL, PPP1R1B, PPP1R35, PRDX5, PRKAR1B, PRNP, PRR9, PRRX2, PRTFDC1, PSCA, PSORS1C2, PTCH1, PTGR1, PTPN14, PTPRC, PTPRE, PUSL1, PYCR3, RAB4B, RASSF10, RASSF7, RBL1, RBMX2, RBP1, RDH14, RDH8, REG1A, REL, RFC3, RGL3, RHCE, RMI2, RND1, RNF145, RNF213, RNF34, RPP14, RPTN, RPUSD2, RTF1, RTN4IP1, RUBCNL, RUVBL2, S100A2, S100A4, SAMD4A, SCCPDH, SCEL, SCRN2, SDHA, SELENBP1, SELENOM, SEMA3B, SEMA3F, SEMA5A, SEMA7A, SEPTIN1, SESN1, SGK1, SH3PXD2A, SH3TC2, SKIL, SLC12A4, SLC19A1, SLC20A1, SLC25A25, SLC2A12, SLC38A3, SLC7A6, SLC9A3, SLU7, SMIM24, SNRNP40, SNRPA, SOCS3, SPATA31H1, SPC24, SPI1, SPINK1, SPINK7, SPMIP1, SPMIP5, SPRED3, SPRR1B, SPRR3, SPRYD7, SRGN, SRR, SRRM2, ST3GAL4, STAB1, STARD13, STARD5, STMN3, SVIL, SYF2, SYNPO, TAF5, TBC1D8, TCEA3, TCHH, TEP1, TESMIN, TET3, TFCP2L1, TFF2, TGFA, TGM2, TICRR, TIMM50, TIMP2, TIPARP, TIPE1, TK1, TLR4, TM4SF20, TMC7, TMEFF2, TMEM238, TMEM52, TMEM63A, TMEM98, TMPO, TMSB4Y, TNF, TNFAIP3, TNS1, TP53INP2, TPPP3, TPX2, TRAIP, TRAPPC6A, TRIB1, TRIM41, TRMT112, TRMT61A, TSC22D3, TSPAN1, TSPOAP1, TTK, TULP2, TYMS, UBN2, UBR4, UCP2, UGT1A6, USP35, UTRN, VASH1, VRK1, WDFY3, WDR27, WFDC3, WNK1, XAF1, XYLT1, YOD1, ZBED8L, ZC3H12A, ZEB1, ZEB2, ZFC3H1, ZNF174, ZNF274, ZNF320, ZNF503, ZNF532, ZNF629, ZNF692, ZNF750, ZNF786, ZNF841, ZSWIM6, ZSWIM8
